Paper: PMC11087358
Source: Rummagene, which extracts columns of genes from supplementary tables. Genes are given as human symbols even where the study used another organism, and not in the table's order.

Column: 12015_2024_10695_MOESM1_ESM.csv--gene
Genes (851): GABARAPL2, YIF1A, RBM5, BLOC1S1, MYH9, USP34, SYAP1, RAMP1, SRP14, ARGLU1, SAP18, GPX4, SERPINF1, HSPA1A, ERCC6L2, SERPINH1, MAGOH, ADI1, ZMYM2, ATP6V0E1, CIRBP, RCAN1, ZEB2, SPARCL1, CCN2, ATXN1, PLAC9, DDIT3, GJA4, NQO2, ACTB, CBX7, PDE4DIP, RPS19, TRIP11, USP47, PRKAA2, BGN, MICOS10, ZFHX4, NAPA, RERGL, HEY2, RNF181, KLF9, RNF11, HIPK1, RUNX1, PSMB7, AAK1, CITED2, GSTP1, SRSF9, DGKI, CSRNP3, SQSTM1, CHSY1, ESYT2, GSTO1, OMD, TUBB4B, FSTL1, SYNGR1, ERC1, MYO6, PMEPA1, PABPC1, BRI3, GNAI2, MSRB3, ZFAND5, ECM2, SVBP, INTS6, BPTF, CTSK, IER2, TSC22D3, TSC22D1, NDRG2, TF, CEP290, JADE1, HSBP1, HLA-C, LBH, IFI35, PDCL3, DYNLL1, TMEM204, B2M, RNASEH2C, MYO9A, CSRP2, ESAM, PPP2R5E, GOLGB1, RASSF8, COL3A1, FTH1, NUDC, RPS26, AGT, UBE2B, RPL22, FGD4, EIF1, CHCHD2, PPP1R12B, VPS29, EMC7, PACSIN2, CAV2, UBC, BRD2, ITGA7, CFL1, ITM2C, FARP1, BACH1, NR4A2, ISYNA1, MED13, SKP1, AKR7A2, PDS5B, NR4A1, C1QBP, CTSZ, SOD1, ADGRF5, PPARG, SERTAD3, FOXD1, HAX1, AMOTL2, SASH1, FAT1, RPLP1, ZNF532, SNCG, ANXA1, RPS7, MICU3, PRRX1, DDX42, KCTD12, TMEM230, CLTC, LNPEP, PRRC2B, YPEL3, IFIT1, ZNF655, FBLIM1, LRPAP1, SEC23A, PHC3, EIF1B, FOXC1, NREP, DOCK8, HIGD1A, AXL, RPL13, NBL1, ESD, RAB13, ADAMTS4, ITM2B, KLF2, COL5A1, CTNNB1, C2CD2, C1R, SYDE1, LGALS3BP, RPLP0, MYADM, RGS5, CCDC14, SEPTIN7, SRSF7, STRAP, PHIP, NTRK2, CHD4, CD9, SPATS2L, CFH, IFIT3, IDI1, EPHX1, SEMA5A, BLVRB, CD151, VEGFA, JUND, EEF2, OAS1, NCBP3, SYNPO2, WWTR1, TYMP, GMFG, NUDT4, RBM26, AFF4, PRKDC, A2M, LMCD1, CYP1B1, SLC39A1, SORBS2, FN1, PPP1R14A, PGRMC1, BAZ2B, PTPRD, IER5, PRDX1, SDCBP, TWSG1, RPL37A, PDCD5, PDLIM5, SCAF11, MLEC, SDHD, UBE2G2, CHD3, ZNF704, NDRG1, GAPDH, SMOC2, NDUFC2, CADM1, MT-ND4L, C1S, MPDZ, RNH1, KATNBL1, IGFBP6, BCLAF1, FOXN3, MYL12A, VPS13C, COX4I2, IFI16, CSTB, S100A11, ITGAV, TOP2B, LEPROT, SREK1, GBP4, ZNF638, GSTM3, TAF7, H2AJ, SSB, PKIG, ATP1A2, HERPUD1, H1-10, RPL13A, SYPL1, TNS2, PLEKHH3, SMARCA2, MAP4K4, PPIC, PDLIM1, MARVELD1, YBX3, MT-ND3, HBB, PALLD, CD164, PHLDA1, SFRP1, RPL18, COL6A2, RGS16, BIRC6, TPR, SELENBP1, ECH1, ZMYM4, LPP, EWSR1, RTN4, PSMD8, CBX5, GRP, TGFB1I1, TBCB, SBDS, GMDS, RPL28, VASN, NOTCH3, HEYL, ATP6AP2, DAD1, AIG1, NAP1L1, MRPS6, AKAP11, RUFY3, SLC7A2, RARRES2, PRDX5, SYNE1, CLTA, NIN, HSPH1, NDUFAF3, CCDC3, RERG, CD44, PHLDA2, VASP, RPS2, FOS, GUCY1A2, SLIT3, TNC, TPPP3, MXRA7, ASH1L, TIA1, ARHGAP29, CALU, SPTBN1, IGFBP4, TPM1, ANAPC16, APOE, MARCKS, FHL5, ETNK1, OLFML2B, URI1, TRIB2, TMBIM6, DDX17, FBN1, MGST3, EDNRA, IRX3, DMD, SYNCRIP, SUMO1, ACYP1, CRTAP, NONO, IGFBP7, DACH1, RAC1, NUTF2, PDCD4, GNB4, FLNA, FHL2, PAXBP1, CCNL1, ABTB1, ETS2, ATRX, MAFB, RPL31, EIF4G2, ARHGEF12, ACTN1, SH3RF1, MT-ATP6, GADD45GIP1, FADS1, ADH5, RANBP2, SYTL2, SERTAD1, PDGFRB, CLMN, ACTG1, CHD2, CCL2, PSMC1, TERF2IP, KRT18, UTRN, EGR1, EML4, CLEC11A, CTSB, WFDC1, CDKN1C, JUNB, TM4SF1, ISCU, NET1, SERPINB6, NRP1, APP, OGN, PPDPF, PSMB2, SNRPN, SPCS2, FDPS, MAP7D3, DDR2, DDAH2, MRPL43, REEP3, PLAT, PDE3A, TRMT112, MDK, IFIT2, VPS28, BRWD1, FNDC3B, PRRX2, COL1A1, BTG1, COL6A3, CCDC88A, IDH3G, ARHGEF7, RRAS, RALGAPA1, ATP2B4, RPS29, SREBF2, CBLN2, TINAGL1, WDFY3, HECTD1, COMT, CRYAB, NFIA, SCAND1, MED13L, NME3, MYH11, H3-3B, BTF3, PSMB8, PNRC1, LITAF, IGFBP5, EIF6, STEAP4, RPS12, EIF5A, MX1, ENPEP, H2AX, CDS2, TAOK1, APOLD1, AEBP1, DYNLT3, IAH1, CHMP5, RPL34, SCUBE3, DYNLRB1, TRPC6, ZNF503, RPL39, PGK1, CYSTM1, TBX3, VAMP2, DST, CTSA, TUBB2A, RAB10, LAMC1, SPEN, FRY, TMEM50A, HNRNPU, CCDC80, NDUFB8, BARX1, CALM2, PLN, PGF, NDUFA13, CDKL5, RPL4, PSMB1, TXNIP, GTF2I, RPS20, EPS8, PRXL2A, TRIP12, LAMTOR5, IFITM2, BST2, PTN, SUMO2, UBXN1, SLC25A4, SNAI2, PTCH1, LARP7, GPM6B, MGP, RPL37, SMARCC1, FAR1, H2AZ1, PDE8A, ATF4, ADIRF, RPL23, IGF1R, GTF2A2, ANKRD36C, COXFA4L2, VCAN, SFT2D1, RAB11B, ITIH5, SNX3, JMJD1C, RPS8, SLC66A3, COL1A2, SRI, ARL5B, TEAD1, HSPG2, CPM, VMA22, PIK3C2A, MPRIP, COL12A1, SDC2, LY6E, CCNL2, ATP2B1, EPHA3, PLAAT3, ITGBL1, POLR2K, HINT2, RRAGA, KRT8, ZBTB16, ANXA2, DOCK1, EIF4G1, VDAC2, PPP2R5A, TIMP2, HTRA1, RRBP1, CLIC1, LMOD1, RPS10, NIPBL, NDUFV2, LAPTM4A, DEGS1, MDM4, LURAP1L, CRABP1, ATP1B3, SEPTIN9, MNDA, TOB1, ANKRD10, RABEP1, GSN, PHLDB2, MYLK, IFITM3, SH3PXD2A, SUN1, DDIT4, SYNE2, TMEM150C, RAD23A, PDE5A, HUWE1, HDLBP, CIAO2B, SUGP2, CXCL12, TMEM47, IGFBP3, ADAMTS1, SUCNR1, HLA-E, RPS24, ATL3, TMSB4X, CYTH2, COLEC11, SPARC, SP3, EIF4A2, GNG11, WTIP, IFI6, ERH, CTSD, WNT6, ITPR1, IER3IP1, RB1CC1, TSPAN31, TIAL1, FNDC3A, GPRC5C, NFKBIA, CYP26B1, ARPC1A, ARL2, MRTFB, PCBP1, TUBA1A, COL6A1, ZMIZ1, CDC42BPB, TSPAN4, LARS1, CPED1, MYL12B, EPN2, NCKAP5, PUF60, RBP1, THY1, CBR1, PIH1D1, ZCCHC24, HSPD1, GYPC, C1QTNF1, CRISPLD2, FAM162B, IPO7, ANKRD17, EMP2, FZD1, SKIC3, SMG1, DCN, MRPL32, YME1L1, NDUFS5, IL6ST, XPO1, HMOX2, CAPRIN1, GPX3, SLC25A3, CD46, RPS9, COL4A1, GBP1, LAMA4, ATF3, SESN3, SMCHD1, FTL, NFIX, GPRIN3, TAX1BP3, ARHGDIB, ACAP2, CHORDC1, SNRPB, GAS6, HIC1, FRZB, IFITM1, GOLGA3, MGLL, TPI1, SPRY1, PEAK1, EIF3L, COPA, MDH1, ATF7IP, IFI27L2, ENAH, DBI, SLK, PSMA3, ZFP36, CEP170, ENTPD1, IGFBP2, ITGB5, EMILIN1, NDUFB9, CDC42BPA, CNBP, ANGPT1, COL4A2, ITGB1, UACA, EXT1, RPS17, CREBBP, HEXIM1, LUC7L3, MON2, CD4, CDK13, CAMSAP2, RNF5, MX2, FAT3, VMP1, JAK1, PLAAT4, TAGLN, ANTXR1, SETD2, PURB, NDUFB4, FOSB, JUN, ACIN1, ARHGAP5, ARIH1, INHBA, OGT, KMT2C, NKTR, HNRNPH3, FRMD3, IFI27, RPL6, MSX1, EFHD1, CEBPB, NID1, TRIM44, DGKH, UBE2S, PLEKHA4, ATM, GHITM, AFF1, MT-ND1, CRIP2, SAT1, ZFYVE16, NDUFB10, TTC3, CAND1, KCTD20, EIF4B, FCHSD2, NAMPT, AGO3, PCGF5, FOSL2, GADD45A, LTBP1, NFAT5, TGFBI, SORBS3, COX7A1, COL5A2, ZEB1, RARRES1, COL14A1, TNRC6C, MACF1, HIF1A, SVIL, POMP, MAP1LC3A, IER5L, PLCG2, ILK, ID2, CHURC1, RUNX2, IER3, CCNH, HINT1, KANSL1, KLF6, PEBP1, SMAD5, GNAI1, PTGIR, ELK4, ARHGAP21, KCNE4, MT-CO1, SSPN, LRRFIP1, FKBP8, LUC7L, SATB2, CD63, BMPR2, TKT, RRAD, ZNF106, LDLR, CHD1, NUPR1, ENG, FGF7, PSMB6, IFI44L, NUDT3, GJA1, RPL38, INPP4B, KLF4, RHOB, UBA2, CNTLN, DUSP1, REEP5, UBE2E3, CYBA, ISG15, SMDT1, SRGN, RNF152, ATP6V1G1, HMGN1, ITGA1, PCM1, PLSCR1, SRP9, SNRK, LGALS1, PTH1R, RAB5C, SLMAP, BTBD7, DRAP1

Column: 12015_2024_10695_MOESM2_ESM.csv--gene
Genes (993): PDE8A, ARHGAP18, HECTD1, GAK, CCDC50, MMP2, FSCN1, FMO2, LARP7, CAMTA1, SLC38A2, IGFBP3, MBNL2, EIF4A1, RIMKLB, KCTD3, DDIT4, SNAI2, STC1, CRABP1, SHPRH, RGS5, SMARCE1, ATRN, AKAP13, NPEPPS, HSPA8, ZNF431, MYADM, DNM1L, NHERF2, PPIA, MT-ND5, CAPNS1, SVIL, PPP3CA, CCND1, PHKB, MACF1, GAN, FAT4, SERPINB1, ITSN2, WWTR1, PER3, IER5L, PTN, AAK1, HTRA1, COL1A2, GABPA, PRTG, RPS9, HEG1, MICOS10, RHOJ, MX1, FNDC3A, SLK, CANX, EEA1, HERC1, BLTP1, RPS25, FN1, NAMPT, DENND2C, PEAK1, BIRC2, FRMD3, PICALM, PECAM1, TEK, LMCD1, CD99, PDCD4, SPHK1, CLU, COL6A2, VPS13D, UVRAG, EIF1B, CHMP5, CD93, ZNF83, KATNBL1, IER2, CRIP2, SETX, PNN, PIEZO2, AP2S1, PRXL2A, MEF2A, ENTPD1, CTNNAL1, PHC3, GLS, ARFGEF1, MIB1, MIA3, TBL1XR1, OGT, ACTB, TRIP12, HYCC1, FXYD6, LSR, UBC, MT-ND2, PTBP2, TCF12, SERINC5, AZIN1, EXOC1, ETNK1, CARD8, PTGES3, TAGLN2, RPS6KA3, TASOR, MRTFB, PHACTR4, HSP90AA1, FRYL, NSD1, ATM, LNPEP, BAMBI, ZFP36L2, MXRA7, PTCH1, CASKIN2, BACH1, TTC3, TRIB2, DKK3, PARP10, RASAL2, PPP1R14B, LAMA4, PALM, CMPK2, NPY1R, PGRMC1, ZMAT1, NFATC2, SLC6A6, ATP11A, SOCS2, PPP1R9B, ENG, RALGAPA1, PRSS23, HLA-DQB1, LUC7L, ATP2B1, NCBP3, UBR3, CIC, NIBAN1, SHISA5, SLC29A1, SORBS2, PDE4D, SYNE1, GIT1, NOTCH4, IARS1, MDM4, ATXN2, MAP1B, DAD1, SMAD2, CCNL2, C2CD5, MYO9A, F8, SCARB2, OAZ2, UGGT2, SATB2, LDB2, TANC2, ZNF207, MSL3, GYPC, PALLD, VPS13C, SRSF7, TMEM88, ZNF280D, CALM2, ZKSCAN1, ABCC5, MAML2, ATF7IP, TET2, MT-ND3, MAP2K6, UBN2, RBM39, ABCG1, ROBO1, TFPI, JUNB, FSTL1, MSRB3, AGO3, SLC30A1, CNBP, LDLR, HBEGF, PCDH17, KLHL5, SMARCC1, PLXND1, SOX17, UTRN, PDGFRB, ANAPC16, ATF4, ATP13A3, MBD5, ITGAV, RPGR, FOXP1, ANAPC5, SLC12A2, GBP1, PTPRK, TPM4, CCDC14, CCN2, CYGB, GADD45A, MT1E, PSMB8, TRMT112, ITM2B, PLK3, KLF4, RILPL2, PIGK, FAM171A1, PRKAA1, PSME1, RUNX1T1, PGM5, PDGFD, DDX42, GNS, CCL2, ICAM1, FNDC3B, UBR5, LAMA5, HLA-C, NPNT, CCDC144A, TPR, SDCCAG8, POMP, RNF213, ATOH8, PREX1, COL1A1, UBA6, CD9, CRYAB, NOL4L, FYTTD1, ITGA5, NID1, RPLP0, PTK2, UBE2G2, CBX5, ASPH, PHF14, PRKDC, DGKI, CNTNAP3B, CCDC88A, SLC25A29, PLCB1, ADSS2, SSR4, SAP18, A4GALT, IRF1, CAV2, NTHL1, NR1D2, NAP1L1, HLA-B, STX3, SAT1, BAZ2B, INMT, PHF20L1, MGA, ANKRD36B, PRDX1, CDK13, PIK3C3, PLK2, HERC4, ADGRL2, CMIP, KANK3, RPS2, NSG1, STK17A, SHC1, WDR26, DYNC1H1, FHIP2A, ZDHHC24, ANXA2, CLTC, DDX5, AHR, CCND3, NDRG2, RNPC3, SRSF3, COL15A1, PPFIA1, ADGRL4, TP53I11, SPG7, IFITM1, CDC42BPB, PLVAP, DDX3X, CHD8, NHLRC2, IGFBP6, MTR, AHNAK, PTPRG, TPM1, IFIT1, HIPK2, DDX39B, RPL10, GAS6, MYSM1, ARHGEF7, MT-CO1, TNC, BRWD1, RASIP1, MACROH2A1, ANGPT2, N4BP2, ZNF326, IGFBP7, KALRN, ELOVL5, TYMP, TIMP2, UBE2L6, H2AZ1, HLA-DQA2, BTAF1, ACTN1, NEDD9, CACNA1C, RPL6, BMP2K, MIS18BP1, GADD45B, IL33, BST2, ARHGEF12, NF1, TAP2, RHOB, TF, HLA-DQA1, ARPC1A, BRD2, PIP4K2A, GOLGA8A, F2R, PALMD, HELZ, COL4A2, ANXA5, SKIL, JUND, MYO10, NFAT5, SLC39A10, CPE, CD109, TSC22D1, FAM110D, CTNNA1, BIRC3, HLA-F, MYL12A, COXFA4L2, OAS3, CDKN2AIP, LAMB2, EWSR1, NPIPB5, SORBS3, SUMO2, PTTG1IP, TUBA1B, ISG15, PTPRD, CLCN3, RPL36AL, LRPPRC, MBNL1, CADPS2, TTC14, IGFBP2, HSPG2, ASAP2, LAMC1, THY1, CTNND1, LTBP1, CD300LG, ADAMTS9, SMARCA2, ALG13, LXN, ADAMTS1, MMRN2, MT-ND1, FBN1, SRGAP1, MGST3, THBD, ANKRD28, LRP6, MPZL2, LEF1, VEZT, MTUS1, TULP4, CCAR1, UGGT1, OAS2, KANSL1, TMEM43, RPS26, OGN, TIMP1, RASSF8, ARHGAP31, SRI, FGD6, SLFN12, IL1R1, ZNF609, HERC6, STAB1, TCF15, STMN1, IARS2, SOX18, INTS6, ERCC6, RPS10, PLXDC1, FNBP1L, HERPUD1, TAOK1, ARID1B, KLHL3, SYNJ2, RECQL, LPP, HSPA1A, SLC25A13, LGALS1, GNB2, EGFL7, H3-3B, PIAS2, UTP18, DNAJB1, TAP1, HDLBP, IRF7, TMEM150C, FKBP5, CD320, ACTR2, CA5B, NHSL2, ADCY4, IFIT3, CDC42EP5, HLA-DRB1, KYNU, ZMYM4, TOB1, FOSB, IL13RA1, CRISPLD1, ISLR, IER3, ZNF608, HELZ2, CTHRC1, SFRP1, DCP2, TXNIP, CTSB, HSPB1, SYNE3, ZNF117, HIF3A, ADM, TNRC6B, PLAAT4, FAM107A, ZNF638, KRABD5, SMARCAD1, EPHA4, HBB, PARP4, TMOD2, TIA1, CDK17, ADAMTS6, FLRT2, PUM3, RPL36A, COL3A1, FAT3, GBP4, CARD10, MXRA5, CTSH, S100A10, PTP4A3, LMBR1, UHRF2, MARCKS, NRN1, OAS1, AMD1, PRKAG2, ITGA2, EHD4, OSBPL1A, MYH10, HP1BP3, HLA-DPA1, COL21A1, CEBPB, DCN, HLA-DPB1, MIDN, AKAP11, SUGP2, AHI1, TPST2, SERPINI1, VPS13A, RAB13, CRYBG3, MCTP1, PABPC1, RRBP1, ADAR, BTNL9, ZDHHC20, NUCB2, CXCL2, PSME2, SSPN, MGAT4A, TNS1, HLA-DRB5, ITPR2, XRN1, LNX1, HRCT1, THSD7A, SFT2D2, PNP, TAF1D, BTG1, DIAPH2, JUN, MRPL51, REST, PUS7L, REV3L, ZFC3H1, TFDP2, LPCAT2, LCN6, ABLIM1, SNTB2, TFF3, FTL, ZFP36, HLA-DMB, BCAM, MAFB, TBCA, FAM167B, DDX11, GPIHBP1, GFM1, UBE2J1, PPP1R10, APLNR, EIF4G3, GSDMD, ANKRD36, HAPLN1, PRKD3, BMPR2, HLA-A, EDEM3, ID2, MEF2C, ARHGEF28, ASCC3, FMNL3, COL5A2, GTF2I, GNG11, ZRANB2, EPHX1, ELK3, EIF4A2, COL6A3, SEC14L1, NDUFA13, ADAMTSL2, PPP1R15A, GALNT10, RPL14, LY6E, PCMTD2, CDH11, ANP32B, VAT1, MAF, CPD, COTL1, GPRC5B, SLF2, WDR11, LUC7L3, UPF3A, HNRNPU, ZNF451, EDIL3, VWA1, TSHZ2, COX4I2, CD74, RBM5, ANKRD50, CA4, CCNG2, MX2, TOP2B, DHRS3, TPM3, SH3PXD2A, PCNT, GNAS, MT-ND4, GIMAP6, SLC25A46, LEPR, SF3B1, FCHO2, IFI27, PLCB4, TAMALIN, ESM1, RPS17, SMAP1, RRAS, RSAD2, CYB5A, PLEKHA1, CALCOCO2, H2AX, GPM6B, PIK3C2A, PLPP3, SPAG9, EMP1, MYOF, H1-0, PIKFYVE, ANO6, PAXBP1, ID1, ZFYVE16, ERH, CDKN1B, FOXC1, CTTNBP2, VWF, ZNF621, NFKBIA, CLDN5, IVNS1ABP, MAP3K2, SAMD9, ITGA10, BPTF, EMP2, JAG1, PREX2, YLPM1, LYST, NREP, TIMP3, TNFSF10, DYRK1A, CAV1, DST, PIK3R1, CDKN1A, CEBPD, RGL1, GJA4, PRP4K, FZD6, RUNDC3B, YEATS2, EIF1, COL4A1, NPDC1, EDNRB, SKIC3, ZC3HAV1, CX3CL1, ZNF521, DDX17, RAPGEF5, CDC50A, MGLL, PRCP, INSR, ABL2, RUFY3, IGFBP4, FRMD4B, BTN3A2, HNRNPF, ITGB5, NDUFAF3, NFKBIZ, ICE2, GIMAP7, KLF2, RPL36, HLA-DRA, SPATS2L, SOX4, SMARCA4, LARS1, ZFP36L1, DUSP1, GIMAP4, NR2F1, SEMA6A, RALGAPA2, APOL3, SEMA6D, SENP7, VAMP2, ITGB1, IFITM3, AR, HIC1, KTN1, DLL4, ATRX, SRGAP2, HLX, ITM2A, HLA-DMA, PHIP, DGKH, KRT18, TET1, IFIT2, KLF13, ATP1B3, YPEL2, ZBTB37, SMTN, HMGN1, CPM, SPARC, MAP4K4, PGLS, CEP170, SNCG, COL18A1, SCARB1, SERTAD1, PSMB9, RNMT, MON2, EIF2AK2, PPP1R12B, NTN4, ANXA3, PLCG2, OSBPL9, SPOCK1, MCF2L, BTG2, ZDHHC3, H1-10, MMRN1, FTH1, HLA-E, TEAD1, LMNA, MYO1B, EOGT, VPS41, SESN3, CXCL12, EGR1, OSBPL3, CTTNBP2NL, DDR2, OMD, GNB4, IFI6, MYO5A, ELK4, TBC1D4, PLEKHG1, EPSTI1, SPARCL1, PTPRE, GSN, HNRNPDL, FAP, RARRES2, AP3B1, IER5, ITPRID2, GPATCH2, ATP6V0A1, IFIT5, PLXDC2, EML4, HSPA1B, SMDT1, CALU, TUBB4B, TASOR2, UBP1, PPP1R14A, GSTP1, VCAN, ATP11C, SH3D19, DOCK9, ZNF518A, OAF, PLAT, ANKRD26, BIRC6, CEP290, TANC1, SCUBE3, LIFR, INHBB, ZDHHC21, RPL31, IFI35, RAPGEF4, DDI2, SPCS3, MAP3K11, GALNT1, SMAD6, CD34, PCOLCE, SQSTM1, DAAM1, IGFBP5, COX17, CKAP4, ERICH1, IFI44L, B2M, PRKAR1A, SEPTIN8, NDUFS5, MYCT1, ARGLU1, FABP4, NAPRT, CALD1, CPNE5, WNK1, ATF3, CTSZ, TINAGL1, ETV6, MGMT, ZNF254, HSPA12B, VPS13B, CSNK1A1, GPX3, MLLT10, PKN2, EEPD1, WDR27, CARD16, ANXA1, DNASE1L3, LRPAP1, CCDC69, ADIRF, SMG1, HIF1A, TMSB4X, SGK1, FOS, FAR1, DYSF, LAPTM5, CDH5, USP34, GOLM1, SOCS3, YTHDC2, GOLGB1, NDUFS1, SRGN, TAGLN, COL6A1, RPL26, DNAJB4, NES, FOSL2, RPLP1, CCND2, ATP2A2, GIMAP1, FLNA, DNAJA1, ETS2, CHD7, EXOC3L2, LAMB1, SMAD9, DAB2, HMGB2, RAI14, AQP1, GPCPD1, ATP6V1G1, CITED2, RGCC, CIMAP1B, RBMS3, DOCK4, RBM33, HEXIM1, GOLGA8B, NNMT, DMTF1, DNAJC10, CCDC3, ENO1, ICAM2, FLT1, IPO7, CALCRL, PTPRM
